Paper: PMC11285815
Gene lists read by software from the paper's tables and supplementary files (Rummagene). Names were converted to human gene symbols, whatever the organism studied; row order is not kept.

Column: v1.xml-Table_2-Unnamed_0
Genes (6): ACVR1B, ACVR2A, ACVR2B, INHA, INHBA, INHBB

Column: v1.xml-Table_3-Gene_Symbol
Genes (7): ITGA5, ITGB1, KLF7, MICAL2, SNAI2, THBS1, VEGFC
